Paper: PMC9775093
Gene lists read by software from the paper's tables and supplementary files (Rummagene). Names were converted to human gene symbols, whatever the organism studied; row order is not kept.

Column: biomolecules-12-01839.nxml--Gene_Symbol
Genes (15): SPINK1, CRABP2, MMP1, CALCA, AGER, SFTPC, LYVE1, PI16, KRT6A, VEGFD, GPX2, MMP11, FGB, LY6D, SPRR1B
